Paper: PMC8966148
Source: Rummagene, which extracts columns of genes from supplementary tables. Genes are given as human symbols even where the study used another organism, and not in the table's order.

Column: main.nxml--Primer_name
Caption: fatty acids composition parameters and lipid metabolism-related genes in breast muscle. As shown in **Table 7**  The Pearson's correlation analysis of principal composition, fatty acids composition, and genes expressionGenesACACASCD1FADS1FADS2ELOVL2ELOVL5CPT1AFATB1FABP3SREBP1Fatty acid compositionƩMUFA/ƩSFAƩPUFA/ƩSFAƩn−6/Ʃn−3
Genes (10): SCD, ACACA, SREBF1, ELOVL2, FADS1, FADS2, FABP3, ELOVL5, CPT1A, SLC27A1

Column: main.nxml--Items
Genes (9): SCD, ELOVL2, FADS2, ACACA, CPT1A, FABP3, SREBF1, FADS1, ELOVL5
